Source: Rummagene, which extracts columns of genes from supplementary tables. Genes are given as human symbols even where the study used another organism, and not in the table's order.

Genes (31): AP1G2, EMC3, PFKP, STIP1, SLC25A39, VILL, EFNB2, CELSR3, CD79A, ZNF266, SLC25A51, TENM1, RENBP, RBP4, RGS5, EIF4A3, S100A10, SACK1E, NDUFV3, TMEM220, TCP11, ARPC4, COX4I2, NKX2-8, TSPAN5, MASP1, ZNF134, ATP6V0D1, AFG2B, CTLA4, ARL9
Column: 12874_2025_Article_2709.nxml-Table_4-Variables

Genes (30): TCP11, AFG2B, STIP1, MASP1, TMEM220, ARL9, CD79A, NDUFV3, ATP6V0D1, SLC25A51, EIF4A3, S100A10, TSPAN5, ZNF266, SACK1E, ZNF134, RGS5, PFKP, CTLA4, KANSL1, VILL, RBP4, CELSR3, EFNB2, SLC25A39, AP1G2, NKX2-8, ARPC4, EMC3, COX4I2
Column: 12874_2025_Article_2709.nxml-Table_4-Genes

Paper: PMC12709853
